Paper: PMC10847114
Source: Rummagene, which extracts columns of genes from supplementary tables. Genes are given as human symbols even where the study used another organism, and not in the table's order.

Column: 41598_2024_53453_MOESM1_ESM.docx-0-Gene_symbol
Genes (11): CCR5, TLR8, PTPRC, MMP9, CCL4, CXCR4, CXCL10, CXCL9, CD163, CXCL8, IL1B

Column: 41598_2024_53453_MOESM1_ESM.docx-1-TFs
Genes (23): IRF1, ETS2, IKBKB, KLF2, STAT1, FOS, SIRT1, ELF4, ETS1, HDAC1, NFKB1, STAT3, NFKBIA, EP300, ERG, KLF5, CEBPB, SPI1, JUN, SNAI2, SP1, RELA, YY1
